Paper: PMC11275762
Gene lists read by software from the paper's tables and supplementary files (Rummagene). Names were converted to human gene symbols, whatever the organism studied; row order is not kept.

Column: media-1.pdf-0-Cytokine; media-1.pdf-2-LEGENDplex
Genes (7): CCL2, CCL4, CXCL10, IL10, IL4, IL6, LIF

Column: media-1.pdf-2-MSD
Genes (5): CCL2, CCL4, CXCL10, IL10, IL6
